Source: Rummagene, which extracts columns of genes from supplementary tables. Genes are given as human symbols even where the study used another organism, and not in the table's order.

Genes (87): ACVR2A, ADIPOR1, AHSA1, AIMP2, ALYREF, ANKRD28, ARPC4, ATP6V0E2, C1orf122, CANT1, CAPN11, CCND1, CDC5L, CFAP20, CHFR, CNNM3, CXXC5, CYB561D2, CYP1B1, DAP, DDX56, EFTUD2, EIF4E2, ENTR1, EPS8L2, GEM, GFUS, GMPR, JTB, LAGE3, MAP7D1, MIF4GD, MLLT6, MTMR9, MYADM, MYD88, MYDGF, MYL6B, NANS, NOP16, PAAF1, PACSIN2, PFDN1, PIK3C2B, PIN1, PKIG, PLEKHJ1, PLOD3, PNPLA8, PPP2R3A, PREP, PRKCI, PRMT1, PRRG4, PSMB10, PSMB8, PTPRK, RAB20, RILPL2, RNF125, RTN3, SEC61A1, SELENOM, SLC29A3, SLC38A7, SMIM20, SMYD3, STARD7, SUMO3, SWI5, TCF20, TMEM139, TMEM177, TMEM9, TRIM15, TRMT112, TSPAN13, TTC14, UBAC1, UNC45A, VMA12, WASHC4, WBP2, WIPI1, WIPI2, ZBTB38, ZNF24
Column: 204_2015_Article_1545.nxml--Gene_name
Caption: metabolites were plotted against APAP dose per donor (X-axis: dose 0, 0.2, 2, and **1**)  List of the top 1 % most variable genes based on Pearson correlation analysisACVR2AATP5DCCND1BCS1LCDC5LCYP1B1DAPGEMGMPRPRMT1MLLT6MYD88PFDN1PIK3C2BPIN1PPP2R3APREPPRKCIPSMB8PSMB10PTPRKSUMO3TCF20TSTA3ZNF24AIMP2LAGE3ACOX3PLOD3EFTUD2LONP1EIF4E2ARPC4THOC4RTN3UBAC1AHSA1SDCCAG3JTBCYB561D2CAPN11PKIGPACSIN2ACOT7ANKRD28KIAA1033WBP2WIPI2CNNM3TIMM9TSPAN13C16orf80SEC61A1PNPLA8ADIPOR1NOP16TRMT112CXXC5CYB5R1NANSDDX56RNF125WIPI1PLEKHJ1SLC38A7SLC29A3RAB20MAP7D1CHFRUNC45AC19orf10CCBL2STARD7MIF4GDSMYD3EPS8L2MRPS26MTMR9PRRG4PAAF1TMEM177TRIM15MYADMPTPMT1CANT1C1orf122TMEM139MYL6BSELMTMEM199TTC14ATP6V0E2RILPL2TMEM9ZBTB38C9orf119C4orf52LOC100128750LOC100505687

Paper: PMC4830893
